Paper: PMC7604326
Source: Rummagene, which extracts columns of genes from supplementary tables. Genes are given as human symbols even where the study used another organism, and not in the table's order.

Column: fonc-10-526096.nxml--Gene
Caption: function tests were within normal limits [albumin 40.6 g/L (reference value: 40–55 g/L), AST **2**]  The eight gene mutations of the patientBRCA1Fam46CFGF14FGFR4PTPRTTP53XPO1FBXW7
Genes (7): PTPRT FGFR4 FBXW7 XPO1 TP53 FGF14 BRCA1
